Source: Rummagene, which extracts columns of genes from supplementary tables. Genes are given as human symbols even where the study used another organism, and not in the table's order.

Genes (257): ABCB6 ACBD5 ACTB ADD3 ADM ANKRD12 ANPEP AP3S1 ARHGEF7 ARPC2 ASCC1 ATF2 ATF3 ATF4 ATG12 ATRN AVPI1 BBS1 BCKDK BCOR BLOC1S6 BNIP3 BNIP3L BTG1 CA12 CACNB3 CARHSP1 CCNG2 CCNI CCNL1 CCSER2 CD44 CD46 CD99 CDK19 CDKN1B CEP350 CEP57 CHD2 CHSY1 CLK1 CLK3 CLK4 CNOT8 CSNK1A1 CSRP2 CTDSPL2 CUL4B CXCR4 DAPK2 DARS1 DDB2 DDIT4 DDR1 DNAJB9 DNAJC1 DNAJC5 DPCD DUSP1 EGLN1 EGLN3 EIF4B ENO1 ENO2 ERO1A ESYT2 FBXO42 FDFT1 FEM1C FGFR1OP2 FN1 FNBP1 FNIP1 FOXO3 FXR1 GAB2 GABARAPL1 GADD45B GAPDH GBE1 GLG1 GOLGA5 GOLGA8A GYS1 H2BC21 HBP1 HIVEP2 HK1 HLA-A HLA-B HLA-E HLA-G HMGCS1 HS2ST1 HSP90B1 IDH2 IDS IER3 IGFBP5 IKBIP IL1RAP IL2RA ING1 ING2 INSIG1 INSIG2 IQGAP1 IRS2 ISG20 ITGB1 ITM2B JUN JUNB JUND KIAA2013 KLF10 KLF6 KLF7 KLHL24 LDHA LGALS1 LGALS8 LMAN1 LMBRD1 LNPK LOX MAFF MAP1LC3B MAP4 MBD6 MEF2A MIF MINDY2 MKRN1 MLH3 MMUT MORF4L2 MPI MSMO1 MTFP1 MTMR3 MXI1 NDRG1 NFIL3 NGLY1 NR3C1 NR4A3 NUP58 OFD1 OGA OS9 OXR1 OXSR1 P4HA1 P4HA2 PAM PARP16 PCGF5 PCOLCE2 PDK1 PDK3 PFKFB3 PFKFB4 PFKL PFKP PGK1 PHF21A PHF3 PIGA PIM2 PKM PLEKHA1 PLEKHA2 PLOD1 PLOD2 PNRC1 PPME1 PPP3CC PSD3 PTGS1 PTPRF PTPRR PTTG1IP RAB11FIP5 RAB20 RAP2B RAPGEF6 RASSF7 RCOR1 RICTOR RIOK3 RNMT RORA RPL22 RPL29 RPLP0 RPS18 RPS6 RPS9 RRAGD RSBN1 RTN4 RYBP SAP30 SARAF SAV1 SCAMP1 SCD SDCBP SEC61G SERINC1 SERINC3 SERPINE1 SERTAD2 SF3B1 SFXN3 SH3GLB1 SLC25A36 SLC25A37 SLC2A1 SLC2A3 SLC35E1 SLC6A6 SLC6A8 SMAD7 SMS SPICE1 STAG2 STARD4 STC1 STC2 SYF2 TBC1D22A TIPARP TMEM9 TMF1 TNIP1 TNNT1 TPD52 TPM2 TRPC1 TSC22D3 TTC3 TUFT1 UBC UGCG UGP2 VDAC1 VEGFA VIM VKORC1 WASF3 YEATS2 YPEL5 ZNF160 ZNF292 ZNF395
Column: 13287_2023_3253_MOESM6_ESM.xlsx-Sheet1-Hypoxia-inducible_genes_conserved_across_16_cell_lines
Caption: Genes involved in the phagocytosis process (GO: 000**6**)  Additional file 6: Table S5. List of genes involved in the phagocytosis and hypoxia responses

Paper: PMC9940377
